Source: Rummagene, which extracts columns of genes from supplementary tables. Genes are given as human symbols even where the study used another organism, and not in the table's order.

Genes (64): EIF4EBP1 MYO7A GNB1 MAPK3 ITGAD GNG2 AR TBP CLCN6 UBE2I CREB3L4 PPP2R5B TP53 SMO BMAL1 CHEK1 PER3 PRKACB PTN DUSP3 FYN MYO5A RACK1 NRP2 ITGB3 DUSP4 CSNK1E GNAI1 TLN2 HRAS CRK ADRB2 POLR1E SPOCK2 AKT1 RAC1 STAT3 ARHGEF11 IHH USP3 UBC PKIB SCN9A RB1 HMGA1 CDC25A PTPRA NTRK1 ITGB1 CHEK2 PLCB3 RGS5 ARHGEF3 DDR1 CACNA2D3 HSPD1 ACTB TLR1 ANAPC1 CCNB1 MAPK14 NRG1 EPOR MAP3K3
Column: oncotarget-08-83768-s006.xlsx-Sheet1-Gene_symbol
Caption: double marker gene products and 23 intermediary members (Figure 5; gene products listed on **Supplementary Dataset 5**)

Genes (109): IMPDH2 NME4 CHEK2 ARHGEF11 STAT3 ANAPC1 POLR1E UBE2I CREB3L4 GART EIF4EBP1 CACNA2D3 TARS1 SMO SHMT2 IARS1 THRAP3 H1-3 PTN PTPRA ATIC MTHFD1 GNG2 MYO5A PDSS1 CDC25A LMNB2 TP53 MTHFR KIFAP3 EIF2S3 RACK1 SCN9A DKC1 GABARAP NRCAM MAP3K3 TLN2 PSAT1 BCAT1 CYP27B1 MTAP CHEK1 PFAS GMNN DPYD DTYMK KIF5A EIF4B BMAL1 CSE1L GPT2 MTHFD1L MCM2 TCF3 CD9 HSPD1 CD44 AHCY ST3GAL1 PLCB3 SPOCK2 H2AX PKIB PPP2R5B GLDC MAD2L1 GMPS SLC25A6 CRAT DUSP3 E2F3 RGS5 MCM3 CDT1 CCNB1 GSTK1 MTHFD2 GNB1 USP3 PAICS MYO7A CTNND2 CLCN6 LDHB DHDDS ADRB2 CBS ARHGEF3 PER3 HADH MSH6 NRG1 DHPS DUSP4 KRT19 SARS2 EXO1 MYCN GLG1 PYCR1 NTRK1 PHGDH VARS1 HMGA1 HMGCL GCH1 POLR3D BID
Column: oncotarget-08-83768-s004.xlsx-Sheet1-Gene_ID
Caption: activation markers, respectively. Among those, we found 109 gene expression (including MYCN gene itself; **Supplementary Dataset 3**)

Genes (175): GSTK1 ERCC2 DUSP4 ADRB2 GNB1 IL7 LMNB2 HSPB1 THRAP3 IPO5 PAICS NSF EIF3H ILK CAPN1 MYO7A RND2 AK7 ERBB4 PSAT1 DTYMK NFE2L1 MAD2L1 HSPD1 IARS1 STAT3 ALDH18A1 SPOCK2 SCN9A PLCB3 MTHFD2 CYP27B1 BID NFYA USP32 MTHFD1 SARS2 KRT19 GPT2 H1-5 EIF3D GABRA5 TP53 BCAT1 CDT1 CASP9 PHGDH MSH6 MTHFD1L DHPS PDSS1 DYNC1I1 UBE2I CHEK2 H3C1 RAB5C PRKAR1A ANAPC1 CBS KIFAP3 ITGA3 NTRK1 IMPDH2 GABARAP ST3GAL1 NRG1 RPS6 GLDC CSE1L MAP3K3 SMO MCM2 RAF1 CACNA2D3 CREB3L4 GCH1 PHB2 MYO5A RACK1 CRAT LPCAT3 PFAS RPIA NRCAM ORC6 CDC25A CES4A TARS1 ABCC4 INSRR PFKM H1-3 EIF3E POLR1E NCAN PYCR1 GMNN DPYD VARS1 ITGA8 PER3 GART ATXN1 CAMK2A CD44 ATP1A1 AHCY MCM3 GLG1 SHMT2 CTNND2 H2AX KIF5A PLD6 ATIC DKC1 ARHGEF3 PIP4K2C POLR3D PPP2R5B CCNB1 E2F3 ACSL6 GNG3 EXO1 AK5 ST6GAL2 PTN CLCN6 TUBG2 LDHB MTAP KNDC1 TCF3 APH1B MTHFD2L EIF2S3 RGS5 HMGCL USP3 HS6ST2 SCN7A RGS9 SMPD1 H3C11 HNRNPA1 DUSP3 ATP5MG BMAL1 PTPRA SLC25A6 HIPK3 TIAM1 UCK2 GMPS CD9 EIF4B DHDDS PLD3 HADH PKIB GNG2 ARHGEF11 EIF3B FREM1 CAPZB EIF4EBP1 MYCN TLN2 GRM5 HMGA1 MTHFR CHEK1 TEAD4 NME4
Column: oncotarget-08-83768-s002.xlsx-TARGET_data-Unnamed_0
Caption: neuroblastomas. With the threshold of AUC 0.8, we identified 175 individual gene expression markers (**Supplementary Dataset 1**)

Genes (445): ARFGAP3 FLAD1 UGDH HSPD1 SARS2 RPS6KC1 CHEK2 USP3 NRCAM ST3GAL1 WNT4 MAP3K2 UBD TUBB2B ALDH7A1 POLR1B PPP1R14B HMGCL FANCD2 ITGA7 STAT3 ALDH1B1 KDELR1 RAP1B GLG1 PDK1 AURKB CBS NCOA7 VDAC1 E2F1 COQ3 POLR2I TRAF7 MAPK11 PSAT1 PLK1 PRKDC PPP1R12A PRKCZ E2F3 ABCG4 PMM1 SRR UROD PYGB DBF4 GTF2F2 DARS2 DDC ATP5ME SDHB CCNG1 SLC2A6 MDH2 GNB1 TMLHE DCTD UBE2V1 CD2 PCCB GNG2 MRE11 EIF4B CHKB ARHGEF10 EFNB2 UBE2J2 GTF2H2 IARS1 PDGFRA FKBP1A ARPC2 DHPS PLA2G4B CHRNA3 EIF2B2 MST1R CTNND2 GMNN TYMS TRAF1 BLM TGFBRAP1 EIF2S3 PTTG1 GAMT CSE1L PYCR1 LARS1 RFC1 TWIST1 MYO5A PLCB3 DVL1 MCM3 YWHAB RAD51 DDR2 MAP2K2 SEPHS1 EPHB3 MYO9A APRT HDAC1 NRG1 PAFAH1B1 GALNT14 ASS1 GTF2F1 ARHGEF2 SMARCA5 BIRC3 TNFRSF25 CHRNB1 SCN3A DYNC1LI2 PAICS CAMK2B SMO MTAP GPD2 MAP3K12 GP1BA CACNB1 NGFR CAMK2G UBE2T EIF2S2 PRDX2 GABARAP CLNS1A AGPAT4 UBE2S HACE1 CCNB1 IGBP1 BCAT1 GCGR LIFR POLG GTF2E2 H1-4 POLR1E PMM2 MAPT FASN MTHFD1 BLVRA MYL6 RFC4 BID MYO7A FRS3 CRAT CD44 MCM5 POLQ RRM1 EIF4G3 SLC25A6 ACAA2 WRN SYCP2 POLR1D MARCKS SLC38A2 E2F2 FYN ARID1A DHCR7 CDC42EP3 RPS6KA6 GTF2I NME2 GFRA3 H1-3 USP48 PPP2R5B KIF5C CCNB2 PLCL1 TNFRSF21 RYK IMPDH2 PSMB5 LRP5 PLCD4 PPP2R2A EIF4EBP1 HELLS PNPLA8 CHEK1 KIFAP3 CDC6 PRPS1L1 B4GALT3 PDHA1 GNPDA2 GABRA3 RORA GRB10 THRAP3 CD9 RGS3 GNPNAT1 SORD BMAL1 UBE2D3 ANAPC1 AHCY POLR3K SHC3 PARP1 HNRNPC JUP TNF MAD2L1 PPID NME4 CACNA2D3 MAP3K3 ATP5F1D NCOA1 LIMK1 GALNT11 TPX2 DKC1 CLCN6 AKR1C1 MLST8 EARS2 NTHL1 GCH1 TUBB2A CTPS2 DPYD CDC25A GNAS KIF5A ARHGEF11 MSH6 GCDH PKIB NANP PRKACB PFAS MCCC2 CLCN2 PPCS CS H3-4 RGS7 ELOVL6 TCF3 HECA RGS17 ALG8 PNKP USP46 ADGRB1 PTGDS MYO1C FEN1 VARS1 SMARCA1 EIF2S1 MKNK1 EIF4G1 PTDSS1 H3-3B GRID2 CCNE1 FGF2 POLE2 GSTO1 DCXR KEAP1 CCNA2 NCOR1 MADD SLC25A5 MMP15 TP53 CYP27B1 TAF12 PARK7 POLR3D SCN9A KIF23 CCL19 KIF11 GTF3C3 PER3 USP7 DUSP4 POLD1 GART CSNK2A1 POLH ALDOC PAK3 ELK1 MNAT1 CLTC SMC1A EFNB3 HDGF NMNAT1 ATIC ALDH3A2 DYNLL1 CMAS ECT2 FKBP4 PKMYT1 CALM2 NTRK1 POLR2H DTYMK PTPRA XAB2 ARHGEF3 DBH CDK4 AMD1 LMNB2 XRCC4 AP2A2 DHDDS PPP1R8 PPP3CC TAOK2 IL7R LEFTY1 RAC1 AFMID PRDX6 H2AX POLR2F DCTN2 RACK1 GSTZ1 PIK3R1 HDAC5 TARS1 YARS2 PIK3CD GMDS PNMT PSMA3 RAN IRAK1 CHRNA5 AUH AKAP6 UBE2C GOT2 ACOT2 RAD50 CDT1 GPT2 PTN CDKN2D LIAS MTHFR DGAT2 PKIA RGS5 ERCC1 GLDC LARS2 ALG3 FOXM1 GNAI1 LDHB SBDS BIRC5 UBC PRKCB TLN2 MTMR3 NUCLEOLIN HMGA1 ADRB2 LCP1 UBB MTHFD1L ADCY1 EXO1 GSTK1 NR3C1 MCCC1 CACNB3 FARP2 YWHAQ PINX1 CDC42 PDSS1 DUSP3 B3GAT1 GTF2H5 MCM2 CREB3L4 SPOCK2 INPP1 GALNT16 WWP1 PARP16 TCF7 H1-10 DPH5 UBE2I RDH5 ARHGEF10L QPRT EIF4A1 HSPA4 GMPS PHGDH XRCC5 TNFRSF10B NAGK APEX1 MTHFD2 PRPS1 RBBP8 MYCN HADH MPST MCM10 SMARCC1 MAP2K4 EIF4E SHMT2 KRT19 DHFR2 GNG4 LDHA PPP3CB EIF4G2 LIG1 AGPAT5 PFN2 UBR2
Column: oncotarget-08-83768-s002.xlsx-MAQC_data-Unnamed_0
Caption: neuroblastomas. With the threshold of AUC 0.8, we identified 175 individual gene expression markers (**Supplementary Dataset 1**)

Paper: PMC5663553
